Paper: PMC11422351
Gene lists read by software from the paper's tables and supplementary files (Rummagene). Names were converted to human gene symbols, whatever the organism studied; row order is not kept.

Column: fonc-14-1450361.nxml-Table_2-Unnamed_0
Genes (7): BCR CDKN2A FAT1 GNAQ LRP1 NOTCH1 TP53
